Paper: PMC4282692
Source: Rummagene, which extracts columns of genes from supplementary tables. Genes are given as human symbols even where the study used another organism, and not in the table's order.

Column: 401_2014_1352_MOESM1_ESM.docx-1-Epitope
Caption: Supplementary material 1 (DOCX 3766 kb)
Genes (6): CD44, CSPG4, EGFR, ITGB1, PROM1, THY1
